Gene lists read by software from the paper's tables and supplementary files (Rummagene). Names were converted to human gene symbols, whatever the organism studied; row order is not kept.

Genes (28): ACIN1, DDX39A, DDX39B, DDX5, EIF4A2, FUS, HNRNPD, HNRNPDL, HNRNPH1, HNRNPL, NXF1, RBM15, RBM17, RBM3, RBM39, RBM6, SF3B1, SNRNP70, SNRPA1, SRRM2, SRSF10, SRSF11, SRSF3, SRSF5, SRSF6, SRSF7, SRSF9, TRA2A
Column: gkv1168.nxml--Gene
Caption: biological functions. We found that the dynamically increased IR events in clusters C1 and C**2**  Transcripts for RNA binding proteins that exhibit increased IR in late erythroblastsSNRNP70SF3B1DDX39BSRRM2DDX39ASNRPA1SRSF3SRSF5SRSF6SRSF7SRSF9SRSF10SRSF11HNRNPDHNRNPDLHNRNPH1HNRNPLDDX5RBM3RBM6RBM15RBM17RBM39NXF1ACIN1FUSTRA2AEIF4A2

Paper: PMC4737145
